Gene lists read by software from the paper's tables and supplementary files (Rummagene). Names were converted to human gene symbols, whatever the organism studied; row order is not kept.

Genes (773): CDH1, FBXO25, NR4A3, HRG, CCR4, DDX24, OPN5, PIWIL4, NCOA1, KCNIP3, ATP2A2, FOXP3, TFAP2B, OTX1, S100A9, ASPM, B3GAT3, NUP153, SMG6, ENDOU, PPCS, CUL1, NR4A2, CENPM, SPAG9, IL23A, CCDC88A, OR2AG1, RPS4Y2, MAP3K12, SHMT1, VTI1B, CIB2, GATA6, RIOK3, WNT10B, TRIM32, GNAT1, PSMD6, MTPN, SVOP, BAHCC1, TNFAIP3, TGFBR2, PSMA3, PDGFRB, PAX2, CNTN4, TENM1, ANKRD27, FEZ1, GABRG2, BAG6, TPM1, SLC35B3, FKBP1A, INS, NLGN4Y, SPX, AQP1, NMUR2, FBH1, CDC34, DHCR24, STARD3, DKC1, EPS15, WFS1, MDM2, CEBPE, DEFA3, AXIN1, TSPAN17, KCNK2, PELI1, ACAD8, CRB3, SPTLC2, PLS1, TOPBP1, OASL, PCK1, RANGAP1, DGKE, JAK2, HTR3D, ACVR1B, TIAM1, CACNA1H, PAXBP1, POFUT3, CCL11, ICAM1, RPA4, CCL15, FRS2, NDUFV1, TMEM38A, GOLPH3, CLEC7A, AAAS, COL2A1, B4GALT1, PSMA5, SLC16A11, NRIP1, TLR1, MUCL3, SOAT1, RHOC, C8G, MAP3K5, E2F7, LDLRAP1, SEMA3A, ATP6V0A4, NR5A2, KCNH5, TAF4, IL12B, PPP1R15A, CATSPER1, RAPGEF3, BOK, PSMD3, BRCA2, SMYD3, RAB17, FLOT2, RFX4, TRPC5, CSPG5, SLIT2, USP47, SIDT2, TCF3, PAPPA, RAP2A, NME9, WNT4, ACP3, CROCC, HSPB7, SFRP1, KIR2DL3, POLR3F, FBXL2, OPRM1, C1orf210, IFNG, ARTN, GC, SMPDL3A, LPIN2, ZBTB16, EFTUD2, RARB, KIF13B, GCGR, SIRT2, GRIN2B, GLUD1, MYLIP, MYBBP1A, CDK13, TAL2, SLC30A8, LHX2, ADAM8, NGFR, OR5D16, SPATA18, FFAR2, LEPR, NKX3-1, DACT1, OMD, CACNB3, NEXN, TOP2B, TMPRSS2, IL1B, FOXF1, ADRB3, EIF4H, RB1, UBE2E3, DAPK3, BAAT, NIPBL, PKN2, TFB1M, SHANK1, PSMB2, PDZD11, HSPA2, BNIP3, NLE1, VAMP2, ATP6V0E1, ATP6V1G3, GYS1, KCNK4, PIEZO1, RGS12, HTR2A, NF1, COX8A, TGFB1, KIF1B, FASN, GIPC1, RORB, KRT76, FLT3, MRPL33, TGFA, TNK2, RAB30, PRLR, SLC10A6, PCDHB10, KCNV1, GATA5, GLRB, SRPK1, KCNH1, UBA5, FZD8, HAUS7, POLN, ADORA2B, DUOX2, CIB1, IL5, SLC12A2, KLF6, EYA2, PPP3CB, NFKBIL1, SYT10, PSMD14, IRS2, SCN1B, VPS28, HAAO, ELMO1, SHH, RAB11B, LAMTOR1, RCHY1, MAP6D1, NCOR2, FHL1, APOL2, PSMD11, CYB5R3, HPRT1, FES, TBPL1, DNAJC7, RBCK1, TRAF2, SRSF6, ATP6V1C2, AGTR1, CACNG3, CYP11B2, MYOD1, PPM1F, STAT5B, EN2, RFLNA, YEATS4, HJV, ADORA1, ERBB3, PIWIL2, RPL8, FOXL2, IGF1R, SPPL2C, PCYOX1, RGS9, ANKRD2, ATP6V1C1, RPL7A, TAF9, RIGI, GRK7, SLC18A1, ATP1A3, FGD2, SLC26A2, KRTAP19-8, GREM1, SUPT20HL2, SIGLEC6, IFNAR1, NR6A1, TLCD5, PLXND1, TLR4, PPM1A, APP, CDKN2D, LLGL2, EIF3A, SLC25A26, FZD5, BMP4, PGLYRP4, ERLIN2, BMP2, TBC1D10B, MAP2K6, LPL, APOE, ACTA1, CSF1R, GPM6A, UNG, MIB2, RENBP, AGTR2, DOK5, OR52W1, RBM4, KRABD1, IGBP1, TNFRSF18, SLC24A5, NOS3, IFT54, OR9I1, EZR, HCN2, CYP24A1, SUV39H1, GCNT7, RPS3A, SMAD7, C3, AP1S1, CCT8, KCNN3, ORAI3, CACNG8, BCL9L, RAB8A, GOT1L1, CAPG, OTOG, RNF135, CD36, GNG8, ATF6, KDM3A, ATP5ME, PSMA8, ELOVL4, TPR, TNFRSF21, ITGAD, LIN7B, CCP110, WDR62, HRH4, OR8H2, KCNAB1, FOXC2, IFIH1, FLCN, RAPGEF2, RFX6, LGMN, SFTPD, RIPK3, KIF2C, RPL39, STRAP, CCT6A, DEFB116, HLA-DRB4, ALKBH8, XIAP, NKD2, MACF1, PLK4, NT5DC1, CD247, SLC1A1, PDGFA, E2F1, LPCAT4, HFE, BICDL1, KIFAP3, IRF8, CCL21, TNFRSF12A, VEGFB, CCNYL1, MAD2L1, MIF, JUN, MGAT3, OR6C76, SLFN11, HRH3, CLDN15, AP1M1, NKX2-6, OR5M8, NFIB, ROR2, RTN4RL2, ANXA2, LTK, UBASH3B, EDN1, SYS1, DVL1, STIL, ATG9B, STX1A, DCN, SLC9A7, CHRNA10, NUP62, CD207, CAB39, RBPJ, LMOD2, GALNT9, RP1, ITGB1, RTP1, PDE6A, OTUD7B, RPS6KB2, GINS1, TEX14, STATH, FASTK, MT3, ITGB7, FFAR4, CALM2, TRAF3IP2, RBPMS, SLC2A2, ZDHHC23, GNAO1, CDK9, TSPY1, SLC67A1, MTHFD1L, ARPC2, F12, TUBB, PITX1, CAPN3, CREB1, TBC1D5, PRKCG, MRPL34, MAS1, FXYD6, TYSND1, NR2E3, DNMT3B, KCNMB1, ADD1, ELP6, VPS13D, GCH1, P2RX7, SHANK3, BLM, AMN, TSPAN12, TARBP2, PRDX3, CRHR1, ZP3, KCNIP2, HACL1, P3H1, EMID1, SOX9, CLDN16, KCND2, CHPT1, MAP1B, ASAH2, AZGP1, HAS3, COX5A, ATG5, BUB1B, CFAP298, C5, AURKC, SLC25A4, FOXA2, NELL1, CPT1A, EEF1A2, HSPA1B, FXYD7, GALNT14, TBX20, MMP15, RHNO1, CDX2, HEXB, LANCL2, EIF2AK2, KCNA5, XBP1, ANGPTL4, DPP6, GLI2, PAXIP1, LEFTY1, HAND1, UGT2A1, MRPL1, PLA2G4C, ATP4B, SLC24A2, CRTC1, FBXW8, GJA1, SPAG6, EFNA5, G6PC1, ATP6V1B1, KIF5A, H4C13, OR2T33, MUSK, OR5L2, ARL6IP4, DYNC1LI1, ACE, IGSF11, PISD, PINK1, ZNF689, ACY3, SLC8A1, KIF18B, SLC17A7, MAPKAPK2, VTI1A, LRP5, SERP1, ASAP3, POLE2, GATA1, TEAD4, OCLN, FIGNL2, SCFD1, TRPM4, GAB1, PCDHB2, RBFOX1, FGF18, UBE3C, NSUN5, DENR, TADA1, CLASP1, H4C6, CASP8, PPP2CB, PRKCZ, PSME3, IL17RC, TCF7L2, IL27, CD276, CALB1, ATP8A2, LIMCH1, SLC25A5, ARPC4, MC4R, MAGEL2, WNT7A, IER2, UBQLN1, SLC6A17, IFITM5, GPI, SNX4, LRRN3, ATP5PB, ARNT2, TAOK1, AP2S1, CNR1, APOBEC4, CGAS, CTSC, SRR, CTNNB1, CD74, OR4N4, SETMAR, SPOCK1, SYT12, NUDT21, CCR2, TIPE3, FCER1G, CDC27, MSL3, UTS2, RDH14, P2RX6, THRB, MLXIPL, TGFB2, RAB18, AVPR2, SMARCA4, TSEN2, WNT1, BATF3, FLRT3, NUP37, TBL1X, MAGI2, IGSF8, PFKFB1, CNOT7, RAPGEF1, RRAGA, LIN28A, RELA, GNB5, MUL1, NR1D1, NANOS3, ABI3BP, OR4Q3, BTC, NXNL1, SRC, CCR5, DBR1, FGF9, DOT1L, ATIC, COL6A6, SGPL1, TAF1A, SNCA, JUND, CFTR, PRKRIP1, CHRNB2, ZNHIT6, CAMK1, FGF2, IFT38, FMN2, WEE2, GALR2, TRPC4, ACSL4, SLC1A4, TARBP1, NCSTN, MICAL2, COL9A3, IL10, ITCH, UCHL1, PROX1, PC, MOCS3, PDCD1, SEMA7A, CHRM1, ATP6V0A2, HLA-A, GSTM2, COL1A2, BAX, CACNB4, FBXO10, HNF4A, IRS1, BBOF1, CTNNA2, TMEM39A, CTDP1, SCIN, NKX2-8, LTB4R2, FBXO4, ATL1, NETO1, NAPA, ITGA11, CAV3, ZMYND8, PTK6, LPIN1, IL33R, CPLX2, SPATA13, RPS13, ACTN2, CD2AP, CD99, OMP, NDST4, INSL6, RNGTT, PLCB2, BCL2L1, KIF22, PARP1, PMAIP1, MRAP, MICALL1, FRMD7, CLEC4M, SCN9A, TERF1, FARP1, MRAS, EPS15L1, GLMN, SPRTN, TNF, BCAN, LPA, MOGS, TAB2, SPDYA, MYOT, RPS29, PHF1, OR2A2, ABL1, ATP7A, SLC23A1, AIDA, GCG, SLC17A8, SGSM3, HMGCL, PIM2, CDK1, POLR3K, APAF1, JMY, IFT52, TPT1, PAF1, MC3R, BECN1, CD28, NCAPG, POU5F1, CCNL1
Column: pone.0200003.s006.txt--Unnamed_204

Genes (774): POFUT3, PIK3CD, PDCD1, PSMB11, OTC, DCAF1, DCN, TEC, WNT5A, KANK1, MIOS, FOLR2, IGHMBP2, SLC5A3, NCK1, HDAC4, GABARAPL2, CASP8, COL25A1, OPTC, HSPA2, C20orf173, BANF1, PTPN6, PLA2G5, WAS, MRPS11, RSPO3, OR9Q1, SRSF10, CHAD, E4F1, OR9Q2, POU5F1, BBS2, DCP1A, DHFR, GNA14, MCM6, SLC26A8, IGF1, PSME1, SYNDIG1, XPO5, SNW1, SMAD7, ETS1, CALHM1, FCGR2C, ASB7, PSMB1, FGR, PMPCB, APOBR, POLR2J2, DYNLT3, OR10A2, VCAM1, LGR6, ST3GAL3, ARHGEF6, RPA1, TEKT2, MACROH2A1, ATF6, PIK3CG, CLASP1, MAD2L1, PML, MRPL46, SLC2A10, BNIP1, ADAM19, BDKRB1, ZFAT, UBE3A, KARS1, DNAAF19, SELE, ZNF479, NRG1, LRRC10, NRL, CDCA5, UBL4B, NUP188, IMPA1, OR9I1, EREG, DTYMK, CNOT6L, WNT4, NPC1, GPAT2, APBA3, STOX1, MEIS2, KIF5A, SSTR4, INSIG2, PNPLA8, PRKD2, RUBCN, SHROOM2, ACADS, SKP1, NPR2, PIBF1, TH, RARG, BRD8, CCND1, TXN, RBPMS, GRIN1, NLGN1, PSTPIP2, SPRY2, ASPDH, S100A8, ATP6V1C2, RPS3A, PTEN, CAMSAP2, WEE1, B3GNT4, CSK, PYCARD, TULP1, CASP3, PROK2, IRS4, CCDC62, KDM1A, GOLGA4, RAD54B, TCHP, FGFR2, SMTN, ENO4, RPS12, STUB1, PI4K2A, VAMP1, GINS4, SMAD5, LAMP1, PPBP, CYP3A4, CRP, EIF3A, CCL23, HTR1E, LAMA2, CACNA1I, AKT2, DNAJC5, SLC9A3, NCBP3, LIF, EFNA5, SIN3A, SRSF11, PLA2G10, SHANK2, LPIN1, OGDH, DTX3L, MC5R, COL4A1, SLC4A9, PTAFR, LSM2, CIDEA, CHD1L, MASTL, IFNA14, MRPS27, MTERF4, SNAI2, RPL35A, GDF7, CCL3, PRKAA1, RPS13, EDN2, LMF1, PBX1, TMEM218, PARM1, NPHP4, HAVCR2, F2R, TMEM59, ARID5B, RIMS1, SIRPG, FBXW11, IFITM1, IFNA10, KIF5B, ARNT2, ATP13A2, NAA50, GIGYF2, RAB7A, ID2, DAG1, ADGRL1, MAG, SLC9A1, NCS1, ITGA6, CYP2C9, UMOD, F10, TNK2, ZDHHC17, MSGN1, PDE4B, ATP5IF1, UGCG, ACP5, TLR2, NDOR1, MDM2, MICALL1, GCDH, PSMC1, CD81, DNM3, HDGFL2, TRAPPC2L, SMO, OSBPL8, GLRA1, IL6, EPHA2, PRDM9, CSTF3, RALA, CRYAB, DAB1, BCL2L11, RPS6KA1, SPINK5, MTOR, DUSP1, REG3G, PPARA, FZD5, PSMC4, TSG101, RAP2C, ARHGAP1, CIB2, RIPK1, P2RX5, EGFR, BMP7, PSMD6, ECPAS, ARPC1B, AATF, TP53BP2, VPS33B, EDN1, KDF1, ONECUT3, CPNE1, CARTPT, SFRP2, CALM3, SLC52A3, MFAP1, HPN, ZKSCAN3, ASCL1, VIL1, RPL7A, STXBP1, GBA1, OR5AR1, CHD7, ZFAND2A, PF4, RAB1A, PLAU, LENG9, SERPING1, BSG, CHMP3, HLA-B, LHX3, BGN, ZNF567, NUP42, CCR4, RPL26L1, MAGEL2, NEK10, LPCAT2, BHLHA15, AXIN1, KNL1, KIF18A, SLC25A38, FANCL, PTPN23, XBP1, KCTD16, NPEPPS, MGARP, HSP90AA1, SLC9A5, PCDH12, SNX27, ETV2, SLC39A12, WNT1, HIF1A, BRD4, MRPS26, NCOA1, CNGA4, PARK7, HIPK2, PSMD4, H2BC3, CCKAR, HTR3E, RPS24, DRD5, ACSM5, CAV3, SLC26A4, PMAIP1, PDE11A, RPS15, H2BC14, SLC26A5, HOXB3, ATP6V0C, CRB2, CRACR2A, ELMO3, DLD, STK39, ARHGEF7, THBS1, PACS2, ACADM, NIPSNAP2, FOXC2, CXCL13, BEST4, HLA-DPB1, RNF216, RAC1, CD8A, LIPT2, MYLK, NFAT5, NAGPA, CCL19, ENY2, TBC1D10C, WNT7A, DEDD, APBA2, COL1A1, GDF5, F11, CCL5, GNA15, THPO, CACNB4, PLA2G4B, SDHC, PSMD8, LCE3C, MAP4K2, GBX2, OAZ3, OR6B2, TCEA1, ATP1B3, SOS1, KIF16B, AJUBA, PCYT2, ABCC4, MAP3K12, MAMLD1, SRC, CTNNA1, KCNQ1, BMP4, ASH1L, VAMP5, ACVR2A, IRX3, EHD4, ITGB1, CD7, MAPK8IP3, ANXA1, CORO1A, SRRT, RPS21, LRP1, BTRC, RUFY3, SMAD4, SLAMF6, GJB4, ADCYAP1, RNF31, RAB17, FOXA1, ACSL1, DNMT3L, BOC, SGPP2, HSPA4, STK11, PAX5, CPEB4, NOG, FGGY, LAT, DYDC2, PDLIM5, USP9X, WDR12, RNF122, NDEL1, PRKAR1A, TBP, UBE2I, AKR1B10, CXCL12, SGK1, TAF1C, LRP5, RIPK2, ZBTB1, NGFR, MINK1, TLR4, CAV1, PDCD6IP, ALDH1A3, CHRM2, ZBTB49, PICALM, CMTM7, CACNB3, MCM8, DUSP15, ECE1, HMOX1, EHD1, CACNA1C, IL5, RPL8, TCIM, MARVELD3, GNAQ, CDK9, TBC1D20, CAPZA1, CD276, MOB4, ALDH1A2, ATP1A1, SYK, MRM1, DDX11, RB1, SIRT1, NDUFB11, SLC25A23, SIX4, RP1, GIPR, HIF3A, ST6GALNAC2, PPID, DMTN, RPL10, TGFBR2, USP2, ONECUT1, WIZ, STAR, UTF1, RPS14, LPL, NLRP1, PLK1, PSMA4, SLC67A1, BRCC3, TIMELESS, MMP14, PIK3CA, VANGL2, GATA5, GRB2, NFKB2, ADIPOQ, PAM, ALCAM, OR8H2, CRHBP, RXRA, INTU, ZNF488, MYO1E, IGF2R, CNTN2, EP300, CDH2, ROCK1, HAND2, TP63, DUSP7, ALDH18A1, ABCB9, AQP6, PSMD10, SMAD3, DIDO1, OXR1, RPAIN, CAMK2D, EIF3L, SMARCA4, MEFV, REC8, COL1A2, CTDP1, STAU1, BCAR1, KIR2DL4, CCN2, MKRN1, RAB3A, LRRTM1, VPS53, VWC2L, DUSP14, PAWR, PTK2B, CSTL1, POGLUT2, CAPRIN1, CCR2, TRIML1, INPP5K, TGFB1, TTC21B, SIAH2, DVL3, ITIH3, TAX1BP1, RAN, DDX39B, CBR3, USP53, DUSP19, C5AR2, TRIM35, LGALS1, CACNA1H, PAM16, GPC1, NLGN2, HSPBP1, ALOX12, ELMO2, RIOK2, MAP2K2, SCARF1, SLC27A2, FADD, SLC25A32, POLDIP3, PHYKPL, EVI5, CALR, EPAS1, GABARAP, SUCLA2, PKM, MLH3, CNIH2, OR5W2, APC, GAMT, TRIB1, XIAP, GJB3, TAC1, PIK3R1, STX4, GFRA3, MUC20, INSR, HDAC6, FZD6, ITGB7, BUB1B, HBEGF, SUCLG1, LDLR, ADA2, ASAP3, CYP26B1, TMX1, SLC11A1, RANBP2, CPT1B, KCNS3, ADAM10, SLC8B1, WNT3A, BBS10, AFAP1L2, BLM, SLC5A1, BBS1, RPL18, PPP1R1B, PSME3, PRKCE, SPSB1, FBLN1, BCL2, TMBIM1, BHMT, KDELR3, ABHD12, STX1A, COX5B, SSX3, UBC, ABCG2, ACR, CCL15, H2AB3, CAMK2N2, NDUFS5, INTS3, LSM7, IRAK1, ESPL1, COL5A1, CLCA4, EIF4ENIF1, ATP11C, HMBOX1, MAP3K8, ODAD1, NPNT, U2AF2, SEH1L, SCN3A, FGF7, MTDH, ALG3, ITPR3, HLCS, KCNC2, NR2E1, SEMA3A, SPTBN5, KDM1B, HCAR1, BIRC2, IL12B, SLC24A1, DACH2, SP140L, STAT3, SP100, CCL28, CTNS, RNASEH1, PSEN1, BSN, CHRNA10, MDN1, SIPA1L3, GPR12, OBSL1, SLF2, CYB5R3, AGTPBP1, SLC5A4, PSMD2, DRD3, CTSV, ISL1, FABP5, EDA2R, ACOXL, SCP2D1, ICOSLG, NR1H3, EGR2, CEP89, MINPP1, TSC1, WASF3, TEAD3, EIF2AK1, TNNT2, PABPC1L, EVA1B, CDC37L1, ADAM17, NF2, ECSCR, RRM2B, NEIL2, IL33, EPS8L1, LGALS7B, EPHX2, GNL1, DDB1, KRT17, PRDX3, CHKA, TBC1D5, UPF1, TWIST1, MEOX2, ITCH, BRDT, FZD7, TEX101, TAB2, PPP1R3A, STING1, TRPC6, GAS6, OR6N1, ERCC2, SLC44A1, DRD2, BCL6B, TMOD1, GCK, TNFRSF19, DUSP3, NAGS, MZB1, AUTS2, AXIN2, MYL6, YWHAH, CFD, HBG2, PHLDB2, CTNNB1, TYRO3, GNAT1, ATOH1, COMMD1, MAPK8IP2, NPM2
Column: pone.0200003.s006.txt--Unnamed_205

Genes (767): CACNB3, ITPKB, NYX, RAB26, PTPRF, BRCA1, IFT22, IDH3G, RAF1, PTTG1, SLC7A5, MIF, MAGI2, TRPM1, KEL, KIF19, ZFPM2, PRKRIP1, ZCCHC4, PREX2, CELSR1, DLG1, TNFRSF13C, ADRA2C, SLC26A8, HDAC3, OGG1, PIK3CG, NLRC5, CANX, OTX1, KDM1A, AGER, TMC5, RNF40, FEZF2, LRP2, DDAH1, KIF1B, PLSCR1, CASP3, PHEX, PSMD12, CCK, UBL5, INPP4A, MDFIC, ASPH, RIOK3, FADS1, HLA-DRB1, RPS18, HAUS3, NOL6, OR1D5, HES1, HR, ST8SIA6, GUCY2C, OR8B12, CD1D, SPAG9, BMS1, ZBTB16, RAB21, EGFR, F3, MIDN, NCR3, TMIE, ITGB3, FBLIM1, SIRT5, TOP6BL, TELO2, LRP11, SRC, CD40, WDR81, MRPL12, ZNF136, LNX1, CDC14B, FMNL3, PAX6, RAB27A, RBP4, SRF, RAB11FIP3, LRRC8A, ARRB2, MTSS1, PCARE, PRDM8, PLK1, APOA1, HSPB1, KRT19, ITGB7, TMBIM1, FOXF1, HMBS, TGFA, SLC35B2, CACNA2D3, IFITM3, SNCA, PLEKHG7, KCND2, PLAUR, ACSM6, MPP2, DAXX, MAP6, TRAF7, MTPN, DUSP21, OPRD1, EIF4A1, PIN1, RAPGEF2, PPARA, RAMP2, RUBCN, PLCD1, MAP4, ZMYND15, TRAK1, IGF2, ZEB1, SLCO4C1, FAF1, AMDHD1, NMU, RREB1, MRPS22, FBLN1, AGBL2, JUN, ARPC1B, TLR4, MMP2, UGT8, ADA, SCN9A, SCGB1A1, SYNGR1, MATK, SMURF1, BAX, DACH1, HFE, RBM15, GNAI2, DHRS4, PINK1, DES, CASQ1, DPYSL5, PCDHA8, PER3, TRIM6, HK2, PSEN1, SORT1, INTU, OMD, HTR3E, GATA3, SSTR5, SLC37A2, KCNK16, PANK1, PSMA3, POLD4, BRSK2, TULP3, POLR2H, POM121, ACSS2, GDF1, KLHL10, IFNG, ST8SIA1, TIMP3, GBX1, KLK5, OTC, OTUD7B, UNC119B, OR8H3, F9, PCLO, OR2A4, KCNA5, CCL19, BAIAP2L2, RIPK2, MAP3K5, NPLOC4, SLC26A3, RNF31, IL33, SETDB1, PDE4D, CXCL10, PDIA3, P3H1, LRPPRC, RASA1, NOG, ENC1, MYH10, ATP5F1A, TRIB3, IVD, PARK7, RPS15, HHAT, NUCLEOLIN, PIAS1, PRKACB, PRKCD, CSNK1A1, GJB5, PROX1, STX1A, ALOX12, KIAA0586, ZEB2, DIAPH2, TLR3, RDX, SPINK2, ABCC12, ANK3, BCAN, CNGA3, RBM22, LILRB1, RFC1, LTBR, PSG1, IRF1, EGF, SLIRP, TBX5, BMPR1B, CDKN2A, GAS6, IKBKG, NEK1, EPO, AKR1B10, SMAD4, GNG3, PCID2, WNT3A, FBN2, MED1, MAPKAPK3, MRE11, SMAD3, APOH, ATF1, SNX4, CNR1, SLC16A1, CEP68, THBS1, ANXA1, SFRP2, MYL3, LRFN3, KCNA7, OTX2, PRNP, TAF4, CAMK2A, CSF2, KATNB1, WDFY3, BST2, CDC42EP2, PDHB, ACTL6A, IL10RA, ATP1A1, C1GALT1, CLCN2, POLR2J2, CHMP3, ALDOB, FSHR, CDK7, ST8SIA3, CTPS1, SHTN1, SERPINB6, ARID5B, SOX18, STK38L, TGS1, CDKN2D, CRYL1, TBC1D4, HEYL, C8B, H3-3A, PIKFYVE, PROK1, APP, KLRC4-KLRK1, RTKN, H3C8, OR9Q2, AAMP, CA3, ACOT4, PSMA5, ROPN1B, AMFR, HTR2C, NANOS2, EID1, ETFB, CALM3, KCNA6, HDAC6, GNB5, RIMS2, ALCAM, SIRT6, LAMB1, TNFRSF10A, MIS18A, FMR1, BMP7, CRTAP, MT1X, S1PR2, SLC13A3, CYGB, NR1H4, LHCGR, EDA2R, IL15, KDM2A, CHRNA4, H4C2, MAP2, CAV1, OGT, DAPK3, KCNE2, CCNK, SPIDR, SYN2, SMAD5, SCN3B, ATP6V0D1, EBF2, PLA2G4A, CAPG, DIRAS1, RCC2, PML, ITPR3, TRAPPC9, HCK, PFN1, CACNA1A, GRHL3, PLEKHG1, OR1K1, TMPRSS11D, OVGP1, PRKAA1, ITSN2, FEZ2, FTL, KRTAP17-1, NUP62, RASGRP4, CPSF1, TEX10, CRY1, THEM5, DNAAF4, RPS4Y1, TYW1, WFDC13, NDST4, RELN, CCL11, TRADD, LIMK1, OCRL, TMEM237, DSN1, PLK3, ILK, PDPK1, CD84, SAMM50, CPNE1, USP34, MTMR14, TGFBR2, VCP, RUFY3, CDK5RAP3, HSD17B3, PIBF1, SLC4A4, ACER3, GOLPH3, ADAMTS7, CTSC, SAC3D1, EMC3, LITAF, NID2, SPEM1, SPPL3, CHUK, SULT1E1, DBN1, BRAF, HSPD1, MYH11, CLEC10A, FADD, ARF1, FAM110C, XPA, WFS1, SMO, UBE2H, OGDHL, TPGS1, RPL17, MEX3A, BUB1B, TRIM28, BIRC3, NUDT16, CD8A, PLOD3, PTGS2, FIG4, RAC1, NODAL, SEMA5A, EPS15, LONP1, BPHL, KRT16, GABRG1, PLK2, SLC1A1, VSIR, CTSK, JPH1, PRKAG1, CHEK1, CDK5, SFRP1, SMC3, NOS2, DUT, RAB8B, PRKACA, BLOC1S5, SOS1, BBS4, PLAU, CA2, PIK3CB, OR1E1, NDUFA13, ATP2A3, ATP6V0C, AQP1, BCL2L10, INSM1, PIN4, ITGAV, SLC2A1, CLDN1, GRIN1, CCAR2, BCL2L1, IPO11, ACTC1, DNMT3B, LPAR3, ZNF639, UCN, SLC1A6, BMP5, EVL, TUBE1, CACNG7, PRMT5, ABL1, CXCL9, F2R, ARL4D, EAF2, FGF2, ID2, WASL, TAF5L, SLC25A25, KDM3A, INS, UXT, SETSIP, RPL39, ADAM21, AMPH, COX6B1, ATP6V0A4, TIMM10B, GATA4, ATP6V1C2, COLEC12, IL5, CPT1A, SPTBN1, QTRT1, TCAF1, ITGA2, ALG3, NOL3, CHD7, GLRA3, CEMIP, CDH8, HBA1, NUDCD2, METTL24, KRT71, TP63, ADCY1, STOML2, TNF, DERL3, SAMD4A, RBBP4, GORASP1, NEDD1, TYMS, GADD45A, TRIAP1, ENDOG, NUP54, MYH6, CX3CR1, SCIN, EIF3B, GPER1, DTD1, RNF34, RAB27B, EBI3, LEP, LCP2, FAT4, ST3GAL2, PALMD, WIPI2, FOXA2, ADAMTS1, EGR1, DHRS9, U2AF1, LEF1, PSMA7, CDKN2B, ELK4, TMBIM6, ARL3, RAD18, PRPF6, AKT1, PPAT, SEMA4C, GABRA1, GPC1, WASHC1, LILRB2, PPP1R36, GSPT2, CHRM4, RAB23, RAB10, MRPS2, PCYOX1L, SLAMF1, EGLN3, UTS2, WNT4, SHANK1, GNA12, VEGFB, PNPLA7, CDCA8, MMD2, HNRNPK, VAMP2, HAVCR2, CD34, ANPEP, IL4I1, GPC3, NSUN5, CRHBP, LSM14A, STX6, CYP7A1, AGO2, RASGRP1, XIAP, TLR2, HDAC7, LIN28B, CUL1, FYN, SIRT2, CYB5R4, FCER1G, MIEF1, SPRY2, KEAP1, GNA14, MAGEE1, DSG1, LSM5, PIK3R1, CTNNB1, SPTAN1, CUL3, HAP1, FABP5, KBTBD7, OSM, OR4C6, DAG1, TOP1, RAB35, ANO6, TRIM38, KRT17, FOXL1, ITGAM, MLC1, GNRH1, TMEM174, CDC42, AMPD2, CNOT3, AICDA, ZIC1, C3, CD80, PRKN, DFFA, KCNIP3, GAA, CHPF, CDK1, TMSB4X, ADAM17, CCL7, CCR1, CXCR4, SLC25A20, MID1, CYP11B1, CCL20, LTN1, AREG, TRAPPC10, CRIM1, VPS4B, CCL1, STK24, APOE, FLAD1, KCTD1, B4GALT6, ATP5IF1, HSPA8, CYP11B2, ATF3, SLC25A6, PLD6, ZRANB3, PNPLA3, BRMS1, AURKA, CACNA2D4, SRGAP1, LRRK2, KIF21A, NMUR2, ERBB2, RPS6KA2, UNC13B, PODXL, TRIM8, NAGPA, NKD2, OR8H2, MEF2C, CCL3, SMG1, GTF3C5, MT3, COL6A1, KLHL3, GTF2A1L, RASGRF1, KIR2DS1, RBM28, CACNA2D2, ERLIN2, OR2H1, PDGFRB, UFD1, COPB1, CCR7, CHRNA1, USP47, MCM3, ABCB9, KRT34, IL17RA, BARX1, SNX31, OR5M1, DEUP1, RUNX2, ATP1A2, FUNDC2, HSPA9, SETX, TK2, IL17B, SLC6A4, IFIH1, GCM1, FOXH1, BMP4, NR2F1, WWC3, KLKB1, GTF2H1, KCNH2, BAIAP2, KCNMB1, AVPI1, BRD7, INHBB, IL4
Column: pone.0200003.s006.txt--Unnamed_206

Genes (744): ABCB8, PACRG, TIMM21, HEPACAM2, AP1AR, NUP85, ATL1, RPS6KA3, SEMA6A, SLC25A11, SEMG1, HSPA1B, EPOR, ERBB2, FGF1, PGRMC2, PCBP4, LSM3, CLCN2, FBLN1, ZNF664, CNP, RBL1, ATP5F1A, COX7B, CYP11B2, EPHB3, COPS3, LCE2A, MDFIC, CD9, RAB37, STX4, RAB12, AMIGO1, MAP3K8, RAB7A, PML, ADAMTS18, NEDD4L, DRAXIN, PAPLN, FNBP1L, RPL13A, RPS15A, SRF, SLC8A1, SEMA4D, TRIAP1, ABL1, NUFIP1, LRRN2, SLC2A4, FA2H, KCNJ2, PPIF, PTH, XRCC6, PGM5, HSF2BP, CCND3, FBXO5, MLST8, ALMS1, SPTBN1, MLN, IRF5, BPIFA1, SMURF2, MPHOSPH10, CYGB, TM7SF2, SGPL1, DAB2IP, IGSF8, FIGNL2, MGA, CUL5, PBK, AKT1, FIGNL1, SIN3A, MED4, MAPK8, POLR2E, MAP1B, GPRASP1, DLX5, TNS2, LAMTOR5, ADGRG6, CHRD, MED12, IDH2, UCN, ENPP4, RHOA, CSNK2A2, PSMA5, CCL3, OR1E1, BHMT2, STK3, SYTL2, PYGO1, RDH13, IFT172, LIF, HMGB1, PDK4, STX5, TLR6, RARA, RELA, TPRKB, SYNPO, NLRP3, ENDOD1, STAT6, MSRA, RFX3, POM121C, KIR2DS2, ALDH1A2, CACNG1, MBNL1, JUNB, RAB1A, LYZ, SDR16C5, CCL19, CLIC3, ASCL1, SCAMP1, CLEC6A, SLC35B2, CERS1, NCAPG, DKK1, MDM2, PRG3, GTF3C4, HSPG2, OR7G3, RAC1, IL33, GBX2, CAMK1G, ALX4, MICOS13, FBN3, PSMD10, APOC1, RP2, KCNIP3, H4C15, MMP9, FGFR3, PRKN, VIP, RPL32, KLKB1, CCL17, DIRAS2, MACROH2A2, MRAS, YIPF5, SNX6, MTMR2, WHAMM, HTR2C, LUC7L3, KCNK1, COX6B2, NOTCH1, LIMS2, RAF1, EPO, BLOC1S4, NKD1, AGO4, PSMA4, TRIP11, SPACA1, SLC6A2, MRC1, NDST1, MTPN, TMSB4X, SLC10A1, SLC34A3, RPL3L, HKDC1, UBE2S, EP300, CAV3, GDI2, ERVFRD-1, ADAP2, HCN2, APOA1, SHOC2, ETV3, NDUFB10, ITIH3, RACK1, OR52I1, RPS6KA2, CALM3, PDGFRA, ORAI2, STMN3, AADAT, EDN1, TAF9, PHOX2B, CPLX2, CALHM6, LGALS9, CTSK, IL6, H1-7, PCDH12, ACOT9, MUL1, FBXW4, OR8G3, CRYBA1, CDC27, PSMA6, VPS28, DGAT2, ADAMTS17, MUTYH, AKAP5, TFDP1, MAPKAPK5, MYO16, ILF3, ORC6, JUN, PAWR, HNRNPD, CNOT6L, CCL21, HES1, SLC15A3, MLH3, CLMP, SPON2, H2BC15, ALG6, CSNK1D, SLC38A1, SHC2, PCDHB1, PIM3, TRIM6, DAB1, TSHZ1, UBA52, LIG3, PYCARD, APOBR, HNMT, CYP1B1, SYCE3, TCF21, RNF144A, OR10G8, ADCY5, H2AX, CACNG2, ISG20, ATP7B, POLG, TYW1B, DLK2, CDKN1B, LRP6, HSPB1, PARP6, RPL27A, NOS1, TSR2, MCAT, TOMM7, PAFAH1B1, STAP2, GABRR2, CHAT, EEF1E1, TNFRSF25, AHCYL1, UBB, GNAI1, CNR2, MAFB, FUS, PPP1R10, ITGA8, TPGS1, CIB1, ATIC, TSPAN32, MED15, SEMA4A, BOK, MAPK9, MRPL34, RNF6, CYP4A11, ADAMTS3, MSN, PHF12, ARID4B, PPP1R9A, COPRS, OR1S2, TLR9, DNAH12, IL10RB, ESR1, OTP, PDE11A, BBS4, TLR4, SYCP3, NSUN5, HMMR, PSMB7, CEP70, TRIM13, TPR, BPIFB3, KCNJ11, KDR, SP100, MMP7, ADCY10, MYADM, BCL11A, SYNGAP1, CHMP4B, LTB4R2, COPZ1, STRA6, TESK1, ELK1, FCGRT, RPL18A, KNG1, NEIL2, LSS, CA7, NRL, HINT1, CALR, SNX4, PPARGC1A, XBP1, PCDHA12, RAB4B, PARD6A, GBX1, EHD3, LITAF, RAB7B, TRADD, HEPACAM, ARK2C, NME1, ARCN1, RIN1, TAB1, TNNT3, PDXP, NR2F6, AIMP2, ANG, RB1CC1, SOX15, TBL1XR1, ATXN10, CDKN2D, UNC93B1, CLIC4, GOLGA4, PDX1, FGFR4, ADCYAP1, FRS2, KRAS, ICAM1, SEL1L, LTBR, GAMT, RAB13, HOXB13, EGLN2, RPL8, PPARA, ISG15, SACK1G, RYR2, ANAPC11, NFASC, ADAMTS1, OTX2, LDLRAP1, WDR35, SLIT3, APBB1IP, RASA2, PINX1, SIGIRR, GDAP1, CUL7, SPACA9, FDFT1, APOA5, FOXP2, SLC11A2, CDH11, IFT57, CACNA1B, APOA2, RPS6, SFRP1, TRPC7, LMX1A, SYTL1, TRIM62, QKI, DYNLT2, TRIM32, CENPE, SEC11A, EPHA6, WNT9A, NEK2, RAB11A, MPO, C4BPB, PSMC6, FOXF1, BAX, ISYNA1, PYY, STK32C, OSBPL8, IL4, PAM, SFTPD, NFKBIA, ABCG2, OPHN1, PPIAL4A, PRPF6, PODN, NF2, SF1, MECP2, PGM1, S100A9, EFNA5, H4C13, RGS10, WNT16, SLC17A7, WIPI1, ADAM15, LMTK2, ARF4, CARMIL1, DMRTA2, NUDT13, SLC15A2, RRAGA, SNTA1, STAP1, RPL29, RPL7, LATS2, TSC1, ERCC5, NR5A1, NFE2, ATP5MGL, ARHGEF9, MAF1, LAMP3, CR1, BABAM1, PDGFB, RPL26L1, TEK, UBE2J2, POLE2, STEAP2, AVPI1, CACNA1C, SEC61B, CD74, PAX8, PRDM7, IL15, AMH, AGT, DTD2, USP15, PSMA1, JDP2, FUZ, IDH3A, MACF1, NODAL, CUL4A, IFI27, NEURL1, CCT2, FGB, KIF4A, PSEN1, PPP3CA, PHLPP2, KLHL17, CACNA1D, TADA2A, LTO1, MMP14, OR10G9, CUL3, CACNB1, DPP4, POLR2G, MBD4, TGFB1, TUBB3, BMP7, TBC1D31, DRD4, ADK, GPAM, THOC6, RPS11, S100A8, RASEF, AIF1, ERAP1, EPRS1, NME8, IGF1, SLC5A5, OCRL, CD38, PRM3, CDON, CHRM3, FBXO31, LRP8, GJA8, INPP5J, PHPT1, RHOU, REEP2, TRAF2, PCSK9, NAT2, ACADL, HES5, MEF2D, ITGB1, ITGAL, OPLAH, SQSTM1, SHPRH, PF4, HDAC3, KRT74, TIMM23, CSRNP1, ITGA2, CHRM1, PSMB2, ANXA1, MAP2K3, PKD1, RNF152, EIF3C, ASXL1, PHF1, RANBP2, CNGA1, PSMC3, HJV, GFI1B, ADRA2A, DECR1, NUP153, FGFR1, TCF3, MCUB, ACAT1, OXTR, DCTN1, TIMP1, MAPK14, NTMT1, VCP, C3AR1, LIMK1, RERE, CDK2, TGFBRAP1, FOXJ1, CYTL1, DRD1, SLC1A7, MBP, IFNGR2, PXDN, NRG1, VLDLR, TFAP2D, MAP3K5, TPCN1, CDK4, VAMP4, ACTG2, MYH6, TGFBR2, SRGAP2, SIX2, PTEN, NKX2-1, CDK16, MRPS6, RAMP3, SELP, ATP6V1B2, WDR3, HERC3, ASCL2, RECK, ADIPOR1, CLTRN, MVD, RSPH4A, LDLR, DMTN, ITPKB, ZC3H8, MGAT4C, CAMK2D, INSC, CASP1, KDM3A, SLC34A1, RABGEF1, SEZ6L2, FGF21, GCC2, ID2, NLRC5, KCNA10, COL4A1, OR1M1, NUCB2, MID1IP1, SLC25A3, AAAS, ATAD3B, RXRA, OR8H3, GPS1, TNFSF9, TRIM16, ASF1A, ALPL, CERS6, CAPZA2, WDR62, CISD2, LATS1, GOPC, SLC1A3, DISC1, PRKCQ, SFTPA1, PTGIS, IFT56, APOA4, IL33R, HSP90AA1, NEU1, SLIT2, NAIP, PPME1, LY9, RGS9, IPMK, LY96, IMMP2L, ATP6V0A2, GRIK2, EPB41L3, BRAF, RFFL, SNX33, KCNMB4, KLK5, DTX1, OR2V2, TP63, HES6, GALNT8, SPN, ADAMTS8, ATF7, FER, IDH1, NEFL, NRIP1, SLC6A15, STOML2, AEBP1, ATG101, FAS, CLTB, KLRC4-KLRK1, KCNA5, LRFN3, CD63, DDAH2, NRARP, IL2RA, CNTN2, SURF1, DPYSL2, EIF5A2, CC2D1B, SMAD3, LTBP4
Column: pone.0200003.s006.txt--Unnamed_207

Genes (754): RPN2, JUP, DOCK10, VPS11, CAB39, WDR1, ARIH2, CALR, OR5P2, FCN1, DBH, STX3, HLA-DPB1, NTN1, CRB2, EXOC4, PRKAA1, CCSAP, DNASE2B, ANG, RPL29, TNFRSF1A, CD300A, GBA2, VAX2, ANKS4B, FLG, COX18, ATP6V0A1, MAPRE1, CHAT, FBXL22, PANX1, SLC13A1, DNAH1, FKBP1A, SARS2, RAB11FIP2, FPGS, ANKRD13D, DVL3, PTPN14, ITGA1, FAM170B, NUP98, JUN, SLC40A1, ACKR3, COL3A1, STN1, PACSIN2, ORAI1, APOA1, ACVRL1, SERPINB3, ATP1A1, RPS19, NUP54, SFRP2, HFE, TUBB3, PHACTR4, OR12D3, PRKG1, FRS2, TNF, KLC1, ELL3, OR10G9, PAQR9, AADAC, ARK2C, HNF4A, MVB12B, P2RX6, AQR, SLC25A33, ESRRB, PTHLH, TP53INP2, LTA, ADM, VWF, ANO5, RNPS1, CLEC4E, TNFAIP3, AKT3, KIF4A, PSMA7, NCF1, TADA3, ATCAY, FXN, ICAM1, NBN, APBA1, KDM2B, CD81, CCL20, FZD4, UCHL5, RPS6KB2, GEMIN6, CIB1, VEGFB, MUL1, SMARCC1, SMG5, MERTK, DYNC1I2, XIAP, TMEM63A, GNG12, TNC, CPNE9, TAS2R13, ABL1, MRPL39, NDUFB6, IRAK1, VAMP3, HSPA8, MYO5A, GRIN2C, CCL14, GNAT2, PKD1, TMEM9B, DVL1, BCL9, FGFR4, SMPDL3A, RALA, EML1, GIP, LRP4, SAT1, INPP4A, SIRT1, SHROOM3, DEFB107A, ITGB2, MUC1, GNG3, ARHGEF10, HMGB1, MAML3, PPP1R15B, BTG2, CD7, CTSH, SRR, FTH1, CTNNBIP1, ERO1A, NSD1, EXOC8, SOX6, MAP4K1, MED1, STUB1, RAB31, CHRNB2, PIK3C2G, LIMS2, SLC9A1, USP33, WDR82, SYTL1, CASP3, MAP2K1, S100A1, HSPA1B, AMER1, XRCC2, SLIT2, WWOX, SLC28A1, SLC14A2, CORO1B, ZWINT, FBXO22, FGFR1, PSMC2, CYP1A1, SASH1, ISL1, CD4, EPHA2, F8, AARS1, MARCKS, SLC2A9, UBE2B, TFAP4, SLC6A1, MTG2, PFN1, ADORA1, CLDN7, CELSR3, TECR, STT3B, KISS1, HBA2, CIMAP2, RBX1, CECR2, PRKCQ, ACVR1, TLR3, NPR3, ACTB, RMND1, AVP, CACNA2D2, MRTFB, AGPAT2, TNFSF11, MOCOS, MALT1, PTBP3, SPINT1, PCSK1, TP53, VDR, TNS2, EPHB2, OR2T27, ALS2, OR52N2, KIF5B, ARFIP2, RPL13A, EPS8L2, EIF2A, CCNA2, ACHE, KCNIP4, PON3, SIAH2, TBC1D10A, HSPA5, C1S, GBP1, KPNA7, ASXL1, TBXT, CALM1, PPP1CA, MYC, RBM17, TRAPPC1, CSNK1A1, CD80, PIK3R4, RPL31, DSPP, ZC3H8, RAD50, H1-8, BMS1, EHD4, TMSB4Y, APOD, RIPK2, PPIL2, ALDH1L1, CAD, MEN1, MOGAT2, CXCL16, SLC16A8, FRK, DERL3, MAPK3, KRT10, ZNF16, ADRA2C, EIF2AK3, NDUFA9, ST6GAL1, TTC8, LEP, MYO18A, GTF2H4, ATP6V1D, RSAD2, GATAD2A, PKDCC, APOB, RB1, CENPO, KCNC3, LTB4R2, FZD1, GATA4, CPTP, SLC17A7, IPO11, CARMIL2, PRMT2, SFXN1, NLRP3, KCNH2, RGS2, YBX3, VARS1, NFKBIB, CDK16, DPEP1, TBC1D9B, AP3B2, SYNJ2BP, TMEM127, RNF34, SLC4A11, WNT5B, LHX2, ALOX15, CTNNB1, UBE2C, PINX1, TGFB3, PKN1, EGFR, DDX53, RPL26, KCNJ5, BMP4, TRIM40, MICA, SLC37A2, NLRP10, ZSWIM7, GLI3, NF1, ATP2B4, FSTL3, RNASE2, UBA52, ERCC3, HMBOX1, PRDX4, CKB, SETDB1, MYLK, PYCARD, ITPR2, SRGAP2, AGER, FGD3, ELOVL7, MUC6, ATF4, COL22A1, TPM1, METTL3, DDC, TBC1D10C, PAPSS2, LSM2, CLOCK, MAT2A, PRKACB, RAN, KCND3, ZFYVE16, MNAT1, THBS2, MTNR1A, FBXO5, SLC16A4, PSMD9, RFX2, NTRK3, RARB, NEUROD1, SPATA7, RAB4A, IFI6, GAP43, WNT7A, DLX3, CYP26B1, MIS18BP1, TF, DOCK5, PAX6, SAR1B, SCARB1, PEX3, CKM, ADSS1, CCDC40, NDST3, HLA-DRB1, CLIC5, ZXDC, BDNF, GPR143, ATAD3A, OR1S1, MAPK7, ZFHX3, PDGFD, COL6A3, MME, REST, EZR, CHRNA5, PSMD6, PLK1, MYDGF, NPR1, OBP2B, NSMCE3, KIT, CDH1, NSUN4, GORASP1, RASAL3, SGCB, SEC23A, ERBB4, TINAGL1, PBX3, PFKFB3, DENND2A, CSPG4, PIN1, TUBA1A, H3C10, SFN, GATA3, FAM161A, SDHAF2, GPHN, BLOC1S5, MYH10, RPL22, RGPD4, NODAL, OGG1, MLH1, PGGT1B, FGA, CXCR2, KCND1, CCL5, CENPP, TPSAB1, LMX1A, MYH13, LOXL2, SLC11A1, ARHGEF40, RPS11, ZNF541, PLA2G1B, NUP43, CDC5L, COX7C, ALKBH5, CASP8AP2, CHCHD1, OR5T1, ITPR1, UBQLN1, FZD8, ESR1, SEMA3B, GAL3ST4, HAUS4, PRKAR1B, STAB2, BUB1B, PM20D1, FGF23, CLASP2, BCL3, UBQLN4, EPHA4, TNFSF18, MRPS27, GRIN3B, COMMD1, APTX, RPGRIP1L, CACNB1, CDH4, MTSS1, BCL2L10, ATP6V0D1, CACNG4, VIL1, ADRA2A, METTL15, DENND4B, CPNE7, ABCC2, TFRC, SMYD1, COL9A1, KIF15, LHX1, SERPINB8, PITPNM3, AARSD1, CYP2C18, EPB41, SS18L1, COX6A2, EPO, ITGA3, SMC3, TRPS1, C3, HNF1A, RRAS, PDIA3, MSX1, NPS, OOEP, AKR1C3, CELF2, EIF3D, PCDH11X, SOCS6, NUPR1, ZNF480, GTF2H2, IDH3G, NDUFB10, CSNK2A2, PRKACA, GAB2, SLC5A7, FIS1, PLK3, JAM3, H2AX, SCGN, PTPN22, CRHBP, EPB41L2, RGS3, MAP2K7, STAT1, CCDC22, PIAS1, IFNA5, SCUBE1, FBXW7, ANKRD23, SLC22A1, UPF3A, PLD6, SMO, MESD, PTGES, KHDRBS3, GAS2L1, RASGRP2, BCL2, IL2, SLC7A3, FLRT1, PKMYT1, DDX3X, PTGER3, COL2A1, ALDH1A2, GCK, EPB41L5, STAT5B, ZDHHC5, FGF7, ASAP1, LAMTOR1, LPA, TRIB3, H2AC18, PHB2, ZNRF1, KRT13, EXOSC7, SERPINB11, NEFH, KAT2A, STXBP1, RAB9A, CXXC1, PRKCB, GREM1, SCN10A, BMAL1, SYN3, OR5T3, STK40, ZGLP1, ZNF639, SPICE1, VASP, MIP, DYDC1, ZG16, SWAP70, MRE11, AP3B1, PSMD14, CASQ2, MSL2, DNMT3A, FER, MAP3K6, ACTC1, ME2, ALG6, ZNF519, AQP5, CDC14A, TGIF1, TLR5, YAP1, GTF3C3, SLC16A3, IL12B, PLA2G10, RPS16, SFTPB, RAB41, LEF1, EP300, SYNJ1, SLC25A5, NSMAF, SRP72, MTHFR, TRIB2, DNAAF4, BUB1, IRS2, LY6G6D, FOS, TRIM16, KIF16B, APP, RHD, ADCYAP1, IL13, ANAPC10, PRKCG, SPNS1, SCAMP1, PDHB, SLC30A5, KCNQ1, KAT2B, PPP4C, ELOVL1, WNT3A, GJA8, LYN, KIR3DL1, WEE2, HES5, NOS2, CNN3, NABP2, UBB, ARF6, RAB27B, ZNF268, SNW1, KLRK1, TNFRSF14, ATP4B, ARPC1A, SOX4, OR2M5, SDR16C5, SMARCA5, BTRC, OXA1L, VEGFA, FOXA2, TLR7, NT5M, LZTS2, VANGL2, PHC3, MCL1, DCTN5, IKBKB, PACRG, ATP7A, CD9, EPOR, MSTN, LAX1, GPRC5B, GNAS, DUOXA1, KRT24, IL7R, SMAD1, TAGLN, CDIPT, SCARF1, ADAMTS10, ENPP1, LMNA, CSGALNACT1, TPCN1, NRTN, NEK5, NTRK2, PSMA3, TRIM21, PCDHB1, NFKBIL1, RND3, LCK, CSNK1D, OSBPL3, POSTN, ADCY7, RAB10, RAP1A, RPL11, TFE3, GRK5, SULT1A4, SPI1, NRP1, KCNAB3, PRKAR1A, PLEKHG4B, CLDN14, TUT7, BBS4, TFAP2B, OR5AL1, SFRP1, LLGL1, GPER1, DDX11, DARS1, NDUFA7, FRY, EPB41L3, RBL2
Column: pone.0200003.s006.txt--Unnamed_208

Paper: PMC6049916 (part 67 of 145)
